Paper: PMC12482692
Source: Rummagene, which extracts columns of genes from supplementary tables. Genes are given as human symbols even where the study used another organism, and not in the table's order.

Column: 12864_2025_12066_MOESM6_ESM.xlsx-LP42_vs_SP42-Gene_name
Genes (182): AASDHPPT, ABR, ADNP, AGO4, AHCTF1, ALDH2, ALOX5AP, APBB2, ARB2A, ARFGEF1, ARHGEF12, ARHGEF4, ASTN1, ATP11C, ATP6V1A, ATPSCKMT, BCL2, BLNK, CA10, CAPZA1, CCDC149, CCDC88A, CD53, CDKL5, CEP112, CERS6, CKAP5, CMIP, CORO2B, CPLX2, CREG1, CREM, CRK, CTNND2, DDX31, DEAF1, DNAJB4, DNAJC6, DNER, DNM2, DPYSL3, DRAM2, DTNA, DYNLRB1, DYRK1A, EDEM2, EIF4G1, ELP1, ENPP6, EPC2, FBXL3, FBXO30, FDFT1, GALNT13, GDF10, GOLGA4, GPM6A, GUCY1B1, HNRNPM, HUWE1, INPP4A, INVS, IREB2, KAT2B, KIAA1328, LACTB2, LIPE, LRP6, LTO1, MAN2B1, MAPK8IP3, MDM4, METTL6, MFSD12, MGAT5, MICU1, MOB1B, MSL2, MSN, MSRB2, MTMR10, MTX2, MXI1, MYO1B, N4BP2L2, NCALD, NCBP3, NDUFA1, NECAP1, NETO2, NEXMIF, NF1, NFIA, NNT, NOTCH2, NR1H3, NUMB, NUP88, OLFM2, OSBPL1A, PAM, PARP1, PARVA, PCSK1, PDE5A, PDLIM5, PEG10, PLCB1, PLXDC2, PPP1R9A, PPP2CB, PRKCZ, PRPF8, PRRC2C, PSTPIP2, PTPRK, RAB3B, RAB3GAP1, RAB5A, RABGAP1L, RABGEF1, RALA, RAPGEF4, RAPGEF5, RASGRP3, RCAN2, RGMA, RNF10, RNF111, RNF130, RNF34, RORB, SEC24B, SENP6, SGCB, SGSM1, SH3GL2, SLC24A2, SLC39A12, SLC6A17, SLC8A3, SMARCA1, SNX4, SREBF2, STARD7, STAU2, STMN2, STON2, STXBP4, SUDS3, SYBU, TASP1, TCP1, TEAD1, THG1L, TMEM51, TMTC2, TNS1, TRAM1, TRMT10B, TSC22D3, TSNAXIP1, UBE2K, UBR3, UGT8, USF2, USP16, USP31, USP46, UTP11, VAMP2, VAPA, VPS13C, VPS33A, VTA1, WAPL, WASL, WHR1, WSCD1, YPEL2, ZBTB16, ZDHHC21

Column: 12864_2025_12066_MOESM6_ESM.xlsx-SP-LP3_vs_SP42-Gene_name
Genes (182): ACTN1, ADCYAP1R1, AGPAT5, AK5, AKAP12, ALS2, ANKS1B, ANO10, ANP32A, APP, ARAP2, ARHGAP18, ARHGEF12, ASTN1, BMPR1A, BTRC, CAPN3, CARMIL1, CBLN1, CDC23, CGNL1, CIT, CLOCK, CLPTM1, CMC1, CMIP, COL6A3, COTL1, CPLX2, CRK, CTNNBIP1, DIAPH1, DLG1, DNAJC6, DNER, DPYD, DTWD1, DYM, DYRK1A, DZIP3, EHBP1, ENPP6, ERI3, FAM107A, FBXL17, FGF13, FNBP1, G3BP2, GABRA1, GABRA5, GAD1, GALNT17, GPC5, GPM6A, GPR37, GPT2, GSDME, GSK3B, GSN, HAUS5, HK1, HNRNPM, IFT38, IL17RD, INTS8, ITFG1, KCNAB2, KCNIP4, LPAR1, LRP6, LSAMP, MAP1LC3B, MAP4, MDGA2, MEIS1, MLH1, MOCS2, MSH3, MSN, MSRB2, MTMR10, MTX2, MXI1, NAPA, NAPB, NBAS, NCAM1, NME7, NR3C1, NT5E, OCIAD1, OLA1, OLFM2, OLFM3, ORAI2, OSBPL1A, PADI2, PAK3, PAM, PCCA, PDE1A, PEX5L, PGM2, PIP4K2A, PITPNB, PLA2R1, PLP1, PNKD, PPP1R12A, PPP1R17, PPP2R5A, PRR5L, PSMC5, PTPRC, PTPRK, PTPRZ1, QKI, QSER1, RAB3C, RABGEF1, RAC1, RASGEF1B, RASGRP3, RBPJ, RCAN2, REEP3, RGL1, RGS22, RMND5A, RRAGC, RSL1D1, S1PR3, SCD5, SECISBP2L, SFMBT1, SGCB, SGIP1, SLC27A6, SLC35D4, SLC39A11, SLC39A12, SLC4A8, SLC71A2, SLC8A3, SMAP1, SMG5, SOWAHC, SPAST, SPTLC2, SSBP2, STXBP6, SUDS3, SURF2, SVOP, SYN2, SYNE1, SYTL2, TBK1, TBL1X, TENM1, TENM4, TIPRL, TJP2, TMEM117, TMTC3, TMTC4, TNNT1, TP53BP1, TTC1, TTC21B, TTLL5, UBE2K, UGT8, ULK4, VAMP2, VPS13D, WDR33, XIAP, YEATS2, YIPF1, ZFAND3, ZMYM2

Column: 12864_2025_12066_MOESM6_ESM.xlsx-SP-LP7_vs_SP42-Gene_name
Genes (175): ACACA, ACLY, ACSL4, ACTA2, AKAP12, ALDH5A1, AMFR, APBB2, ARID4A, ASB1, ASIP, ATP1A2, ATXN10, AVEN, BORCS5, BRD10, BTBD3, BTBD8, C7, CADPS2, CALD1, CAT, CDK6, CEMIP, CEP112, CERS6, CFI, CHRM5, CLPB, CLSTN3, COPS4, CPEB1, CPLX2, CTNNA1, CYTH4, DPYD, DRAM2, DTNA, DZIP3, EDIL3, FAF1, FAM13B, FBLN1, FGGY, FRMD4B, GAB1, GABRA4, GIGYF2, GLRX5, GNG4, GOLGA4, GOLM1, GPM6A, GRIA1, GTF2F2, HSF2BP, IFIT3, IGF2, ITGB8, IVD, KCNG2, KHDRBS3, KLF9, KMT5B, L2HGDH, LAMA1, LAMB1, LANCL2, LETM1, LLPH, LRATD2, LRP6, LRRC28, LYPLA1, MAP4, MAP7D3, MAPK10, MATR3, MAU2, MCUR1, MED14, METTL6, MGMT, MGST3, MPDZ, MSANTD3, MSN, MTMR3, MYH11, MYH9, MYO9A, NDUFA1, NDUFB6, NEDD4L, NFIB, NUMA1, PAF1, PARN, PCCB, PCDH9, PDCD6IP, PDS5A, PFKFB3, PGM5, PGS1, PHGDH, PKP4, PMP22, PPP1R17, PRKACB, PRKRIP1, PTAFR, PTAR1, PTGFR, PTN, PTPA, PTPRR, QKI, RABGAP1, RCHY1, REPS1, RFFL, RNF144B, RPS6KA3, RXRG, SASH1, SCGN, SCN7A, SDC2, SDCCAG8, SERAC1, SH3BGRL, SIPA1L1, SLC35E3, SLC39A11, SLC39A12, SLC4A10, SLC66A2, SLIT1, SNCA, SNTA1, SOAT1, SORT1, SPTBN1, SREBF2, SYK, SYTL2, TBCD, TCF12, TJP2, TMC7, TMEM117, TMEM59, TMTC4, TNNT1, TNRC6A, TP53BP1, TP53BP2, TRIM37, TRPS1, TSC22D3, TTC7B, TUT4, UBE3C, UGT8, VAMP4, VPS13C, VSNL1, WDR45B, WWOX, XIAP, ZBTB38, ZCCHC7, ZDHHC2, ZDHHC20

Column: 12864_2025_12066_MOESM6_ESM.xlsx-SP-LP15_vs_SP42-Gene_name
Genes (244): ABCD2, ABHD3, ACTL6A, AKAP7, ALDH1A1, ALS2, ANKRD13A, ANKRD29, ANKRD44, AP3B1, APBB2, APCDD1, APP, ARHGAP18, ARHGEF4, ARHGEF9, ASPA, ASPH, ATP1A1, ATP2B1, BDNF, BMP7, C2CD5, CADM2, CAMK2D, CAND2, CAST, CAVIN1, CCDC167, CCDC80, CCDC85A, CDC42, CDH1, CDH13, CDH7, CDK6, CELF6, CEMIP, CEP112, CEP41, CLSTN3, CMIP, CMPK2, CNKSR1, CNNM1, CPXM2, CRPPA, CTSB, DCAF6, DDC, DDR2, DDX31, DDX5, DEAF1, DELE1, DIO2, DIXDC1, DNAJA4, DOT1L, DTD1, DTNA, DYNLRB1, EFCAB11, ELOVL5, EML4, ENOPH1, EPAS1, EPB41L4A, EPC2, EPN2, ESRP1, EXD2, FBXO32, FBXO9, FKBP5, FNDC3B, FNIP1, FRAS1, FRK, FRRS1L, FXR1, GABBR2, GALNT11, GALNT13, GCH1, GID8, GOLIM4, HARBI1, HINFP, HS1BP3, HS2ST1, IFT81, IP6K2, ITSN2, JMJD1C, KCNJ10, KDELR2, KDM5C, KDSR, KHDRBS3, LAMB1, LAMC2, LHPP, LNX2, LRRC4C, MAGI3, MAL2, MAP7D2, MARF1, MBNL1, MBNL2, MECR, MEST, MET, MLH1, MPPED1, MPZL2, MRPS6, MSX1, MTA3, MTRR, MTSS1, MYH11, MYH9, N4BP2L2, NCAM1, NCBP3, NFASC, NFIB, NPAS3, NPHP3, NPLOC4, NR2C2, NRXN1, NTM, ODAD2, OLFM1, OSBPL1A, P2RY12, PACSIN2, PANX1, PATJ, PCCB, PCSK1, PDE1A, PEDS1, PEG10, PGM5, PHF20, PID1, PJA2, PLD5, PLEKHA5, PLXDC2, PON1, PPEF1, PPP1R8, PPP1R9A, PRRC1, PSPC1, PTPRS, PUM2, QKI, RAB11FIP5, RAB3GAP1, RAB7A, RAP1GAP2, RASGEF1B, RASGRP3, RBP1, RBP4, REEP1, RGL1, RGS7BP, RIMS4, RNF20, RNF216, RNF41, RUFY3, SACK1D, SCARA5, SEC23A, SEMA6B, SERPINB1, SH3GL2, SIK2, SIK3, SIRPA, SIX1, SLC1A2, SLC25A21, SLC27A6, SLC39A11, SLC39A12, SLC4A4, SLC6A17, SLC8A1, SLCO1C1, SMOC1, SNTG1, SORCS1, SPATS2L, SPTBN1, SQOR, SRPK2, ST8SIA1, STAU2, STXBP6, SUMF1, SUN1, SUSD3, SUSD4, SVOP, SYTL2, TAFA1, TBL1X, TCP11L1, TES, TFG, TGFBR3, TIMM17A, TIMP3, TKT, TMEM178B, TMEM196, TMEM231, TMTC4, TNR, TNS1, TOM1L2, TPST1, TRAPPC9, TTC9, TTC9C, TUT4, UBA6, UTRN, VGLL4, WDR73, XRCC6, YTHDC1, YTHDC2, ZCCHC7, ZNF638

Column: 12864_2025_12066_MOESM6_ESM.xlsx-SP-LP21_vs_SP42-Gene_name
Genes (326): AAK1, ABAT, ABCA5, ACTA2, ACTN1, ACTR3B, ADNP, ADORA1, AIF1, AK7, AKAP12, AKAP6, AKT3, ALDH2, ALOX5AP, ANK2, ANKS1B, ANLN, ANXA2, ANXA9, APBA1, APBB2, APP, ARAP2, ARFGEF1, ARFGEF2, ARFGEF3, ARIH2, ASTN1, ATP2A2, ATP2B2, ATPAF1, AVEN, B4GALT6, BBS9, BICDL1, BTBD2, BTG1, C7, CACNA1E, CACNA2D1, CACNA2D2, CADM1, CADM2, CALD1, CAPN1, CCAR1, CCDC85A, CCS, CD9, CDC42, CDH11, CELF2, CELF6, CEP85, CGA, CLOCK, CMIP, CMPK2, CMTM6, CNOT6L, CNST, CNTN1, COLEC12, CPLX2, CTIF, CYFIP1, CYFIP2, DAAM2, DCN, DCP2, DDR2, DDX49, DDX6, DEAF1, DELE1, DENND11, DENND5A, DNAH9, DNAJC17, DNER, DNM3, DPM3, DPP6, DTD1, DTNA, DYM, EFHB, EIF2AK4, EIF2B5, ELMOD1, EML2, ENAH, ENOPH1, EPN2, ERP29, ESR1, FAM50A, FAT1, FBXO11, FBXO32, FLOT1, FMR1, FRMD4B, FRY, FUS, GABRQ, GAP43, GARNL3, GLO1, GNAQ, GNPAT, GPM6A, GRAMD1B, GRIK3, GRIN2B, GRSF1, GTF2I, HABP4, HDLBP, HECTD4, HECW2, HHIP, HINFP, HMGXB3, HNRNPM, HNRNPUL1, HSPA12A, HSPA12B, HTRA1, IDH3A, ILKAP, INPP4A, INSIG2, INTS8, IPO8, IREB2, JOSD1, KCNAB1, KCNMA1, KDM3A, KDSR, KIAA0930, KIF27, KLC1, KLF7, KLHDC10, KLHL32, KYAT1, LAMB1, LIPE, LRRC20, LUC7L, MAGED1, MAP1B, MAP2K1, MAP7D1, MAPK6, MAPRE3, MBNL1, MED20, MEGF8, MEIS1, MICU1, MIER3, MORF4L2, MRM3, MRPS22, MRPS6, MRTFB, MSH3, MTA3, MTMR4, MYBPHL, MYCBP2, MYH11, MYH9, NAPB, NBEA, NBN, NDUFA1, NEDD9, NID1, NLGN4X, NMNAT2, NPLOC4, NPNT, NPTN, NR4A3, NRDC, NSF, NUDT21, OLFM2, OSBPL1A, PACSIN2, PAMR1, PBLD, PBX1, PCMTD2, PCSK1, PCSK6, PDE9A, PEG10, PER3, PGM5, PHLDB1, PIP4K2A, PLXDC2, PLXNA4, POLR2F, PPIG, PRICKLE1, PRKAR2A, PRKCE, PRKCZ, PRKRIP1, PROS1, PSMC5, PTPRK, PTPRN, PTPRZ1, PUF60, RAB11FIP4, RAB5A, RAP1GAP2, RAPH1, RASGEF1B, RBP4, RCAN2, RDX, RELN, RIMKLB, RNF113A, RNF180, RNF20, RNF41, RPAP2, RPL23A, RTN3, RYBP, SACM1L, SASH1, SCHIP1, SENP6, SETX, SGSM1, SH3BGRL, SH3BP5L, SH3GL2, SHLD2, SIK2, SIPA1L1, SIRT5, SLC1A2, SLC22A23, SLC38A1, SLC39A12, SLC6A9, SLC7A14, SLC8A3, SMARCC2, SMG5, SOAT1, SOCS5, SPTAN1, SREBF2, SREK1, SSBP3, STARD7, STAU2, STIP1, STXBP6, SUGP1, SVOP, SYBU, SYN2, SYNE3, SYNPR, SYT1, SYTL2, TAF15, TAOK1, TAOK3, TBC1D32, TENM1, TIMP3, TM2D1, TM9SF4, TMEM117, TMEM126B, TMOD3, TNFAIP6, TNRC6A, TPCN1, TPP2, TRPM3, TRPS1, TSC1, TSHR, TTC9, TUB, TUFM, TUT4, TYW3, UBA6, UBE2K, UBE4A, UBL7, UBXN7, UGT8, UNC80, USP54, VAMP2, VGLL4, VKORC1L1, VWA8, VWF, WASF3, WDR26, WDR37, YIPF4, ZBTB20, ZBTB44, ZMYM2, ZNF638, ZYG11B

Column: 12864_2025_12066_MOESM6_ESM.xlsx-SP-LP42_vs_SP42-Gene_name
Genes (375): AAK1, ABCA5, ACOX3, ACTA2, ACTB, ACTN1, AFF1, AFF4, AGPAT5, AHCYL2, AHI1, AKAP11, AKAP12, AKT3, ALDH1A1, ALDH5A1, ALDH6A1, ALS2, ANGPT1, ANK2, ANO10, APBA2, APBB2, APLP2, APP, ARFGEF1, ARFGEF2, ARFGEF3, ARHGEF6, ARL2BP, ARL8B, ASAP2, ATP11B, ATP5F1B, ATP6V0A1, ATP8A1, ATPAF1, AVEN, BABAM1, BASP1, BAZ2A, BBS9, BCAS4, BLTP3B, BORCS5, BPTF, BTRC, C7, CA10, CAAP1, CAB39, CABLES1, CACNA1A, CACNA1E, CACNA2D2, CACNB2, CALD1, CANX, CAPZA1, CAPZA2, CCDC136, CCS, CDH13, CEP19, CEP85, CHD6, CKAP5, CLIP2, CLOCK, CLSTN3, CMIP, CNTNAP2, COL12A1, COL25A1, COL28A1, COLEC12, COMMD10, COQ9, CORO1C, CORO2B, CPLX2, CPZ, CRK, CTH, CTNND2, CUEDC1, CUL4A, CX3CL1, CXXC5, CYRIA, CYTH2, DAPK1, DDAH1, DEAF1, DENND5A, DENR, DIAPH1, DIO2, DLG5, DNAAF10, DNAJA4, DNAJC12, DNM3, DOCK7, DPCD, DPP10, DPP6, DPYSL3, DTD1, EARS2, EDEM3, EFCAB11, EHBP1, EIF2B5, EIF3D, EML2, EML4, ENOX1, EP300, EPC2, EPHA4, ETS2, EXOC3, EXOC5, FAIM2, FAM107A, FAM204A, FAM20B, FAM219B, FAT1, FBLN1, FBXL17, FBXL5, FBXO38, FBXO9, FEZ1, FGF2, FLNB, FOXO3, FRMD4B, FRY, FUNDC2, FUS, FXR1, GABBR2, GABRQ, GAP43, GEM, GLRA2, GNAO1, GNAQ, GNG4, GOLGA4, GOLM1, GPR161, GRAMD1B, GRIA4, GRIK2, GRIN2B, GRM3, GSG1L, GTF2I, HPCAL4, HTT, ICA1, IGF2, IK, INVS, IPO7, IPO9, IQSEC3, IREB2, JAKMIP1, JOSD1, KCNAB1, KCNQ3, KIAA1328, KIF1A, KLHL28, KMT2A, KMT2C, KYAT1, LCMT1, LIFR, LLPH, LMBRD1, LONP2, LRATD2, LRPAP1, LRRC49, LRRC8D, MAGI2, MAOB, MAP4, MAPRE2, MBD3, MBP, MDH1, MED20, MEST, MID1IP1, MOB3B, MRPL58, MRPS24, MRPS6, MYH10, MYH11, MYH9, NAPB, NBEA, NCALD, NCAM1, NCOA4, NDUFA1, NDUFS2, NDUFS4, NEDD9, NFASC, NFIA, NID1, NIPA1, NLGN4X, NMRAL1, NRDC, NSD1, NT5E, NTPCR, OLFM1, OSBPL1A, OSMR, PACSIN2, PAIP2B, PAM, PAQR8, PARN, PCDH9, PCMTD2, PDE1A, PDLIM5, PEG10, PGM5, PHGDH, PJA2, PKIA, PLXDC2, PLXNA4, PMPCA, POLR2G, PPFIA2, PPFIA3, PPP1R16B, PPP2R3C, PPP3CB, PPP6R3, PRCC, PRELP, PRKCB, PRKCG, PRPF8, PRRC2C, PSMA6, PSMA7, PTN, PTPRF, PTPRK, PTPRZ1, RAB11FIP4, RAB27B, RAB3C, RAB5B, RALYL, RAP1GAP2, RAPH1, RASGEF1B, RASGRF1, RCAN2, RCHY1, REEP1, RELN, REV3L, RHOU, RILPL1, RIOK2, RMND5A, ROBO1, RPL9, RPRD2, RPS6KA5, RRAGB, RSL1D1, RUFY1, SERINC1, SERINC5, SEZ6L, SH3BP5L, SH3GL2, SIK2, SLC1A2, SLC25A26, SLC39A11, SLC44A1, SLC4A10, SLC8A3, SLCO1C1, SLIT1, SMARCA1, SMIM17, SOAT1, SOBP, SORL1, SOS1, SOX10, SOX8, SPIRE2, SPTAN1, SRA1, SSBP3, SSU72, ST3GAL5, STK11, STK39, STOX2, STX8, SUCLG2, SUMO1, SUPT16H, SYN1, SYN2, TAF15, TBCK, TBL1XR1, TCF4, TENM4, THSD7A, TIMP3, TJP2, TLN2, TM7SF2, TM9SF4, TMEM117, TMEM178B, TMEM38A, TNIP1, TNS1, TSC1, TSPAN31, TTC17, TTC7B, TTC9, UBAP1, UBE2E3, UBE2K, UBE2V2, UGGT1, UGT8, UPRT, USP9X, VAMP2, VAMP4, VKORC1L1, VPS13B, VPS41, VPS8, VSNL1, WDR13, WDR70, WIPI2, WNK2, YTHDC2, ZBTB20, ZCCHC7, ZDHHC17, ZMYND11, ZNF583, ZSWIM6
